Paper: PMC7845038
Gene lists read by software from the paper's tables and supplementary files (Rummagene). Names were converted to human gene symbols, whatever the organism studied; row order is not kept.

Column: 12967_2021_2710_MOESM1_ESM.docx-2-Gene_name
Caption: A total of **1**  Additional file 1: Table S1. Clinical characteristics of the prostate cancer patients participated in the study. Table S2. Prostate cancer risk group categories. Table S3. List of 425 prostate cancer-related genomic loci tested in the initial array. Table S4. Comparison of pathology and EpiSwitch™ results. Table S5. Markers for prognostic array stratifications category 1 vs 3 and category 2 vs 3. Top 181 markers produced from the prognostic array. Table S6. Markers for high-risk category 3 vs low-risk category 1 and for high-risk category 3 vs intermediate-risk category 2. Table S7. Comparison of pathology and EpiSwitch™ results for category 3 vs 1 classifier. Table S8. Comparison of pathology and EpiSwitch™ results for category 3 vs 2 classifier
Genes (39): ABHD3, ABR, ACAT1, ACP3, ACTA1, ACTR2, ACTR3, ADAM9, ADRB2, AGAP2, AIP, AKT1, AKT2, AKT3, AMACR, AP2M1, APAF1, APC, AR, ARAF, ARNT, ARTN, ASAH1, ATM, AXIN1, AXL, BAD, BCAR1, BCL2L1, BCORL1, BGLAP, BIRC5, BMI1, BMP6, BMP7, BRAF, BRCA1, BRCA2, CA1

Column: 12967_2021_2710_MOESM1_ESM.docx-2-Gene_name_1
Genes (38): CALR, CAP1, CARS1, CASP2, CASP3, CASP9, CAV1, CBL, CCND1, CCND2, CCNE1, CCNJ, CD244, CD4, CD44, CD82, CD8A, CDC25A, CDC25B, CDC25C, CDC37, CDC45, CDH1, CDK2, CDK4, CDK6, CDKN1A, CDKN1B, CDKN2A, CDKN2B, CDKN2C, CDKN2D, CHAMP1, CHEK2, CHUK, CLU, COMMD3-BMI1, DEUP1

Column: 12967_2021_2710_MOESM1_ESM.docx-2-Gene_name_2
Genes (39): CREBBP, CSE1L, CSF2, CSF2RA, CSNK1A1, CTBP1, CTNNA1, CTNNB1, CTNND1, CXCL16, CXCR1, CXCR2, CXCR4, CXCR6, CYCS, CYP17A1, CYP19A1, CYP1B1, DAND5, DAPK1, DDIT4, DOK4, DPP4, E2F1, E2F4, EDN1, EDNRA, EED, EGF, EGFR, EIF4E, EIF4EBP1, EIF6, ELAC2, ENPP2, EP300, EPHA2, EPHB4, EPHB6

Column: 12967_2021_2710_MOESM1_ESM.docx-2-Gene_name_3
Genes (39): EPS15, ERBB2, ERBB3, ERBB4, ERG, ERRFI1, ESR1, ESR2, ETS1, ETV1, ETV4, ETV5, EZH2, FASN, FGD4, FGF19, FGF2, FGF6, FGF8, FGFR1, FGFR4, FHL2, FLNA, FLT1, FLT4, FN1, FOLH1, FOSB, FOXA1, FOXO1, FOXO3, FOXP1, FZD1, GAB1, GAS6, GLIPR1, GNRH1, GNRHR, GRB2

Column: 12967_2021_2710_MOESM1_ESM.docx-3-Gene_name
Genes (68): CXCL8, GSK3B, GSTP1, HDAC1, HDAC3, HGF, HIF1A, HIPK2, HRAS, HSD3B1, HSD3B2, HSP90AA1, HSP90AB1, HSPA1A, HSPB1, IGF1, IGF1R, IGFBP3, IGFBP5, IL16, IL2, IL6, IL6R, INPPL1, INS, IRAK1, IRS1, ITK, JAK1, JAK2, JAK3, JUN, KAT7, KCNH2, KDM6B, KIT, KLF4, KLK2, KLK3, PLD3, PML, POU2F1, POU2F2, PPP1CA, PPP2CA, PRKCA, PRKCB, PRKCD, PRKCG, PRKCH, PRKCI, PRKCQ, PRKCZ, PRSS3, PRSS8, PSAP, PSCA, PSG1, PTEN, PTGS2, PTK2B, PTK7, PTPN11, PTPN12, PTPN14, PTPRF, PTPRR, PTPRT

Column: 12967_2021_2710_MOESM1_ESM.docx-3-Gene_name_1
Genes (52): KLK4, KRAS, LPAR1, LPAR2, LPAR3, LPAR4, LRP5, LRP6, MAGEA11, MAP2K1, MAP2K2, MAP2K5, MAP3K14, MAP3K2, MAPK1, MAPK3, MAPKAP1, MCM7, MDM2, MDM4, MED1, MEN1, MET, MIF, PXN, RAB9B, RAD51, RAF1, RAN, RB1, RCHY1, REL, RGS6, RHEB, RHOA, RICTOR, RNASEL, RNF14, RNF20, RNF40, ROCK1, ROR2, RPS6KA1, RPS6KB1, RPTOR, RREB1, RYBP, S100A4, S100P, SAGE1, SATB1, SCGB1A1

Column: 12967_2021_2710_MOESM1_ESM.docx-3-Gene_name_2
Genes (50): MLST8, MMP14, MMP9, MSMB, MSR1, MTA1, MTCH1, MTOR, MTRR, MUC1, MYB, MYC, NCOA1, NCOA2, NCOA3, NCOA4, NCOR1, NCOR2, NEDD4, NEDD4L, NET1, NF1, SFTPA1, SFTPA2, SHC1, SIRT1, SKP2, SLC22A3, SMAD3, SMAD4, SMARCE1, SOAT1, SOS1, SOX9, SP1, SPDEF, SPINK1, SPOPL, SRC, SRD5A1, SRD5A2, SRD5A3, SREBF1, SRY, STAT3, SUZ12, SVIL, TBC1D8, TERT, TGFB1

Column: 12967_2021_2710_MOESM1_ESM.docx-3-Gene_name_3
Genes (67): NFKB1, NFKBIA, NGF, NKX3-1, NOVA1, NOX5, NPDC1, NR0B1, NR3C1, NR4A3, NRAS, NRIP1, NTF3, NTRK1, PA2G4, PAQR7, PAX8, PCBP2, PCYT1A, PDGFA, PDGFB, PDGFRA, PDGFRB, PDPK1, PIAS1, PIAS2, PIAS3, PIAS4, PIK3C2A, PIK3C2B, PIK3C2G, PIK3CA, PIK3CB, PIK3CD, PIK3CG, PIK3R1, PIK3R2, PLD1, PLD2, TGFB1I1, TGFB2, TGFB3, TGFBR1, TGFBR2, TIMP1, TMF1, TMPRSS2, TNK2, TOP2A, TOP2B, TP53, TRAF3, TRAF6, TSC1, TSC2, TUBB, VEGFA, VEGFC, VIM, WAS, WNT1, WNT2, WNT3, WNT5A, ZAP70, ZFAND1, ZMYND10

Column: 12967_2021_2710_MOESM1_ESM.docx-6-Table_S5_Markers_for_prognostic_array_stratifications_category_1_vs_3_and_category_2_vs_3_Top_181_markers_produced_from_the_prognostic_array_1
Genes (76): ACAT1, ACTA1, AKT3, APAF1, APC, AR, ATM, BMP6, CD44, CDH1, CTNNB1, DAPK1, DPP4, EGFR, EPS15, ERBB4, ERG, ESR1, ETS1, ETV1, EZH2, FGD4, FOLH1, GAB1, GLIPR1, GSK3B, HGF, HSD3B2, IGFBP5, IL16, IL6, JUN, KIT, KLK2, KRAS, LPAR3, MAP2K5, MAP3K14, MAPKAP1, MIF, MSR1, MUC1, NCOA1, NEDD4L, NF1, NFKB1, NOVA1, NR4A3, PIAS2, PIK3C2A, PIK3C2G, PRKCB, PRKCH, PTGS2, PTPN14, PTPRR, PTPRT, RAD51, RAN, RB1, REL, RGS6, RNASEL, ROR2, SCGB1A1, SOS1, SP1, SRC, SRD5A2, SRD5A3, TGFB2, TMPRSS2, TOP2A, TOP2B, VEGFC, WNT1

Column: 12967_2021_2710_MOESM1_ESM.docx-7-Table_S6_Markers_for_high-risk_category_3_vs_low-risk_category_1_and_for_high-risk_category_3_vs_intermediate-risk_category_2_1
Genes (6): ACAT1, BMP6, DAPK1, ERG, MSR1, MUC1

Column: 12967_2021_2710_MOESM1_ESM.docx-7-Table_S6_Markers_for_high-risk_category_3_vs_low-risk_category_1_and_for_high-risk_category_3_vs_intermediate-risk_category_2_4
Genes (6): ACAT1, APAF1, DAPK1, HSD3B2, MUC1, VEGFC
